Source: Rummagene, which extracts columns of genes from supplementary tables. Genes are given as human symbols even where the study used another organism, and not in the table's order.

Genes (7): CCNT2, EGR2, FGF18, MCEE, PROX1, STAP1, ZNF366
Column: 12864_2022_Article_8583.nxml--No_1
Caption: morphogenesis, and cellular response to growth factor stimulus. Furthermore, nine candidate genes (CCNT2, EGR2, MYL**3**)  Candidate genes located in genomic regions with a high frequency of ROH associated with pig economic traits5PROX1EGR2CCNT2109FGF186MCEESTAP1ZNF36616

Paper: PMC9115978
